Paper: PMC9396230
Source: Rummagene, which extracts columns of genes from supplementary tables. Genes are given as human symbols even where the study used another organism, and not in the table's order.

Column: mmc2.xlsx-工作表1-Name
Caption: Supplementary Table S2Gene Expressions of 121 Genes Changed after ON101 Treatment Evaluated by RNA SequencingXXX
Genes (125): CHI3L2 HES4 SIX5 CD5L EPHA7 CCL15 HIC1 TAMALIN HGF CCN2 CCR7 LIFR MTUS1 C7orf25 SIPA1L2 CGNL1 PLEKHA4 LYAR SEMA6A NR4A3 COL5A2 CMKLR1 TIMP3 PIM1 ARPC4-TTLL3 MYO1B EXTL2 IL12B FOXP2 DKK2 PRICKLE1 SULT1C2 ADGRE1 GBP7 ADAM19 FRMD3 ESR1 CLEC2D RPS28 TTYH2 CD86 CHST7 TBX21 SEMA3C SACK1B RGCC H2AC18 CXCL13 CCL19 RAB30 ALDH1A2 GPR68 HSPE1-MOB4 IFIT1 TLR7 SYNPO2 FN1 EIF5AL1 SLC17A7 APOBEC3B EGR1 METTL25 PRLR SLC6A12 TTC5 PER3 STAP1 NUPR1 FZD4 CDH2 H3C14 JUP SLITRK5 HSD11B1 COL15A1 GPHRA LPAR6 CCL22 AAMDC C4B UPK3BL1 E2F5 BRIP1 ZNF699 CXCL3 RORB AQP9 ISY1-RAB43 GPR153 RTKN PLA1A ABCG2 CAMK4 COL8A1 TBC1D4 CTSK ITGA10 SYNPO MID1IP1 IL1A TRAF5 ENPP2 GJB2 LRRC3B SEMA6B PTGES TNFSF4 CRIM1 TNFSF15 ZNF366 YPEL2 ACHE ITIH4 AKAP12 JADE3 FXYD6 NEXN PCSK5 USP13 SH3BP5 LAMA3 SLX9 NRG1 G0S2 APOBEC3A
